Paper: PMC6887859
Source: Rummagene, which extracts columns of genes from supplementary tables. Genes are given as human symbols even where the study used another organism, and not in the table's order.

Column: 41390_2019_533_MOESM4_ESM.docx-0-Supplemental_Table_S1_Data_eliminated_from_analysis_or_visualization_2
Caption: data and Wilcoxon rank-sum (Mann-Whitney U) test for continuous data. Refer to Supplemental Table **S1**  Supplemental Tables
Genes (6): CXCL8, IL10, IL2, IL22, IL5, IL6
